Paper: PMC11014849
Source: Rummagene, which extracts columns of genes from supplementary tables. Genes are given as human symbols even where the study used another organism, and not in the table's order.

Column: 41467_2024_47581_MOESM7_ESM.xlsx-Figure_1a-Unnamed_0; 41467_2024_47581_MOESM7_ESM.xlsx-Figure_1b-Gene
Genes (30): GNAS PDE4DIP KMT2C RGPD3 NACA MSH6 ABL2 BRAF ABL1 AMER1 TPR SPEN PALB2 RBM15 KMT2D EPAS1 EP300 SETBP1 CD74 POLE FAT3 TNC PREX2 PTPRB NCOR2 FAT1 MUC16 HOXC11 RNF213 AFF1

Column: 41467_2024_47581_MOESM7_ESM.xlsx-Figure_2b-mRNA
Genes (29): POSTN LGALS12 PRKAR2B MVP JUP HBB PRG4 SPTB COL12A1 LVRN HBD ANXA1 NUDCD1 DES TNC EPPK1 TMEM132C DPP4 TG C1QL1 LGALS3 TMEM215 GRM4 FABP4 GGTLC3 SPTA1 PRSS1 TPO FN1

Column: 41467_2024_47581_MOESM7_ESM.xlsx-Figure_2e-Gene
Genes (59): PGAM1 ENO3 ENO2 ALDH7A1 PDHA1 PKM LDHAL6A HKDC1 ALDOA ALDH3A1 PGM2 GPI ALDH3B1 ENO1 BPGM AKR1A1 ADH1C DLD ALDOC GALM ADH1B ALDOB ALDH3B2 DLAT GAPDHS PDHB ADPGK GAPDH PCK1 HK1 PFKP ALDH2 PGK1 ALDH9A1 HK2 ACSS2 PGM1 ALDH1B1 ADH1A FBP2 PFKL ADH4 LDHB PGAM2 MINPP1 ADH6 PFKM PCK2 ALDH1A3 TPI1 GCK ALDH3A2 LDHC G6PC3 LDHA ACSS1 FBP1 ADH5 HK3

Column: 41467_2024_47581_MOESM7_ESM.xlsx-Figure_3a-id
Genes (67): IGFN1 KCTD12 POLR1H NAGLU PA2G4 ELMO1 GSTT1 MLXIPL HMOX1 GON7 USP9Y CST1 TNNI2 CD63 GCDH PERM1 ACADL NUDCD1 CTSD AMPD1 HBB MMP13 NDUFB9 FABP5 FTH1 C1QB EPPK1 TBC1D3L VWA1 RPS4Y1 POSTN RPL3 PTMS ALDH1A1 ALOX5 TINAGL1 COL11A1 IGLL5 FTL ZFY HBD GPNMB APOB MYBPH R3HDM2 TCAP ERAP2 AEBP1 MPV17 FHOD1 LEMD3 DDX3Y ABHD11 JSRP1 FDXR TG KDM5D TNC EPCAM LRP2 LAMC1 PTPRG ROS1 SHMT2 SLITRK2 CORO6 FN1

Column: 41467_2024_47581_MOESM7_ESM.xlsx-Figure_5a-Heatmap_annotation
Genes (498): ARID4A CPT1B TRIM23 SETD1A MKLN1 INTS11 KLHDC3 PJA1 ATP11B CFAP97 THAP4 CBY1 MRPL12 EIF5A SNRNP35 MED24 CTBS ARRDC2 NOC2L PSMB10 ANAPC7 MOB2 NEK7 TASP1 CAMTA2 SOCS5 CD2AP MLXIPL PLEKHM2 ATF2 SH2B1 IGHMBP2 PHPT1 RGS12 KRR1 MCRIP2 TXNDC16 UBE2J2 ATP5MC1 UQCR10 EXOSC7 FBXO33 ATG4B EIF4E SKAP2 PDZD8 MAP3K10 MAP2K7 GMCL1 PHC3 TPRA1 NPTN PHF6 OBSCN PPP2R5B NLRX1 SAFB SH3BP5L NOL3 CPSF7 HAX1 LTO1 ZNF316 UBAP1L SLC2A4RG POLR2J DHX30 PIAS4 RPP25L SELENOO COX5B GOLM2 DMXL1 DBNDD1 NPEPL1 WDR45 ZMYND19 DPH7 VPS4B SLC35A3 CCS RNF25 ZBTB38 HDAC5 MTG2 MUS81 STXBP4 CCDC186 PPP6R2 INO80E RABL6 USP1 MLXIP STK38L INTS15 PPP1R12A MUC3A SPG7 DHX15 CLINT1 DNPEP TRPM4 TRMT44 POU6F1 OSBPL8 TRIP10 ZBTB11 GNAI3 SCYL2 PI4KB IMPACT NICN1 TMTC3 LRSAM1 ACTR1B UBE2Q2 RSBN1 MCRS1 TBC1D15 PRKACA GAMT ATP5MC2 PDAP1 ARIH2 NDUFA7 ARMC8 FAM3A EFCAB14 LIN54 PKN2 SH3GLB2 COX6B1 DRAP1 MRPL58 ECHS1 EEF1AKMT3 SEC24A CDK11B MRPL24 PSMB1 RAD23A VPS13B BLOC1S6 HACD2 PERM1 PTAR1 TBC1D17 RNF123 ATXN7L2 EDEM3 GRIPAP1 PRP4K SNRNP70 UBE2W ENTR1 CENPC HECTD3 EEIG2 CSNK1G3 PELP1 NUDT8 NDUFS7 PCBP4 CTBP1 FAM91A1 TCF12 REEP3 RAB3GAP2 CDC37 RBM27 ZNF76 MYL6B UROS ZNF341 DNAJB2 SLC25A5 CARD19 KLC2 STOML1 NAA10 SP3 B3GNT2 SEC23B PPIL4 GDI2 SLC38A7 MMGT1 SMC5 SESN3 AFF4 CEACAM19 WASHC5 SLC25A11 NDUFA1 PTGES2 TOP3B LRRCC1 UBXN2B PGPEP1 SRBD1 HSD17B11 NDUFV3 ENDOG HACE1 CEP120 CKS1B CNKSR1 KCTD18 ECT2 TMEM134 DOHH NDUFB9 TMEM64 BANF1 SLC71A1 MICOS13 MOB1B TRPT1 ADGRE3 MYH7B SNX2 NXT2 NEURL4 PRPF40A PPP1R37 AP3B1 DHPS MAP4K5 ACSL4 PPP4R3B DNM2 TASOR MRPL34 HSPB1 MRPL22 ATRX MCAT DNAJB14 NOXA1 PDS5B SOCS4 TMEM11 GIGYF1 COQ9 ATG14 NFRKB ZNF839 WDR13 PIK3C3 GTF2A1 MRPL40 NECAB3 ACAP2 AEBP2 ARFGAP2 ABCD4 RPUSD3 EXOC5 PGM2 LRRC40 TLE5 PPIP5K1 ECI1 NUDCD3 GOLGA2 AGAP5 VPS37C HDX USF2 NUMA1 MIGA1 MRPS5 VPS41 KIF2A TNPO1 NUDT22 ABI1 DGCR6 GART GSTK1 FBXW5 PSMC3 ADRM1 ZNF385A AIDA TRIM33 PJA2 RTEL1 NF2 RPGRIP1L C19orf47 RNF145 BRWD3 MOGS CDAN1 ZBTB26 DMAC2 RNPEPL1 DYNLT3 LIN7B HEXD KANSL3 FIZ1 C11orf68 PACSIN3 MRPS2 ZNF579 TUBG1 ADAM10 ZNF148 ITCH ZER1 TMEM205 ACBD3 AZIN1 NDUFA10 LPP GABPA RNF7 ROCK1 UBE2D4 PRKAA1 PISD ADNP2 DLGAP4 WRN TIMM44 ENTPD6 EVI5 CC2D1B FBXO6 SLC25A40 ACAP3 BCAT2 GOLPH3 SGTA CMPK1 USP33 NQO2 ZNF133 CDC73 STK11 TUT1 AVIL MAF1 CASK TMEM263 STK25 MRPL2 RILPL1 ARHGAP5 SH3BGRL RB1 ACADVL DDX21 CCDC188 HSD11B1L SEC24B RPS6KB2 MYH3 NUDCD1 GPAT4 BAG4 DPP9 CIAO2B SSNA1 ZNF358 TMOD3 PTPN23 SUZ12 ITFG1 CUL4B RCC1L FSD2 ANKRD39 APBB3 PDCD10 COG6 SAMTOR RP2 DOCK7 MACROD1 POT1 TMF1 RBCK1 ELP6 INHBA INPP5E RSRC1 PICK1 ACIN1 NDUFB8 USP8 BNIP3L ZNF517 GSKIP PANK3 MRPL27 EVI5L DYNC2LI1 FNDC3B PI4K2B NUBP2 UBXN7 ELF1 PIK3C2A RNF10 SPOPL FHIP2B PEX3 KLHL15 TAF6 CCNC FAM171B COMTD1 SPSB3 FOXK2 MAP3K2 TBC1D32 DAGLB CHSY1 ZFAND2B GNG12 DPY19L4 PACS2 MIB2 CROCC MRPL38 MPST FUS ZNF142 HAGH MUC16 BBS7 AGAP3 SPICE1 GMFB XRN2 ZNF511 ASPSCR1 TBC1D10B LZTFL1 PSMB6 NDUFS8 SUOX D2HGDH ATP5F1D PRKRIP1 CEBPZ MYPOP SLC13A4 ZGPAT ZNF512 RMND5B PSEN2 CPTP GTF3C5 CENPX NUDT14 SDE2 CHM CHRNA10 CORO6 RNF207 MIER1 RBX1 HS2ST1 BRAF TDRD10 RBM6 SAFB2 NDUFV1 NUDT21 PPIP5K2 TBC1D3E OXER1 ZC3H15 FRS2 GET4 IPMK SEC22B ATP9B FBXL4 ZSWIM7 APPBP2 GPS1 COA8 CISD2 JSRP1 NCLN C5orf24 PIK3CA ARB2A RAB28 ING5 NDUFAF3 NDUFB7 TUBGCP2

Column: 41467_2024_47581_MOESM7_ESM.xlsx-Figure7a-Gene
Genes (100): PLEKHA4 BNIPL CRYBG2 DHRS3 MRPL45 CMA1 FBXL16 EPS8L1 ADAMTS18 REXO4 DAPK2 CLDN9 ARHGDIG ZNF581 FNDC11 ZFAND6 SAMD11 C1QL4 PPP1R14D PC CLIC3 DOK4 ZNF683 ZNF213 GPR3 MCCC2 HAUS4 WNT10A NMU WDR86 EPPK1 EVPL RPS4X XCR1 UPP2 DRC5 LCN12 MUC21 C2orf81 RPL7A MAPK11 ITGA9 GRB7 ZSWIM4 FGFRL1 MAML2 EXPH5 FARP1 ALDH3B1 MXRA8 DPM1 ADAMTS4 KLK10 NOD1 EEF2 DKKL1 SMIM1 RARG SSX1 CNOT6 DOC2B KAT2B PALM3 CSNK2A2 CDK19 NLRX1 CREB1 RNF31 TACSTD2 POU2F3 SRPX LY6K GJB3 GALNT10 TUBB2A LAD1 MXD1 PACSIN3 EVA1A PXYLP1 IMPDH2 GRIN2B ICAM5 IGBP1 ERBB3 UBC ZNF714 LOC730098 LLGL2 CST6 CYP2S1 CRLF2 GARIN5A FOXQ1 CIZ1 CCL27 CRYGN RPL14 KCP CTSZ

Column: 41467_2024_47581_MOESM7_ESM.xlsx-FigS1b-Gene
Genes (9): TNC BRAF NRAS HRAS TG MUC16 TTN RNF213 MSH6

Column: 41467_2024_47581_MOESM7_ESM.xlsx-FigS1c-Gene
Genes (12): TLK2 NCOA4 NTRK1 ETV6 SEPTIN14 FBXO25 TPR MT-ND6 CCDC6 ZNF33B NTRK3 RET

Column: 41467_2024_47581_MOESM7_ESM.xlsx-Fig_S2c-Gene
Genes (647): TGM2 POLE3 TAGLN2 ACTA1 PPM1G YWHAE SEC22B RALY NUCLEOLIN GSTP1 G3BP1 DDX1 FGB MYL6 BDH2 SND1 SYNCRIP TJP1 FKBP4 VPS29 PTCD3 ABCF1 IKBKE CCT7 CNDP2 HNRNPA3 IDH1 EPB41L2 APOM HBB XRCC5 PPA2 ACTN4 RPSA TTN VTI1B DLST GLOD4 PSMB7 CKAP4 DNAJC8 MAOA TPD52L2 RPS6 HSD17B10 XRCC6 GGA1 HSP90B1 DSP FNTA ARF1 HNRNPR NDUFV2 LAMTOR3 AGRN BGN PTBP1 APCS ATP5PD U2AF1 CYB5A TPM2 MYH9 RARS1 HSP90AA1 CROCC RBM25 LMNB2 HSPA5 UBE2M COL1A1 PHB1 MVP CAST TTR PRPF6 CNPY4 SET FLOT2 PEBP1 ARL6IP5 SERPINA1 RPN1 RAB1B DIS3 EPPK1 GOLIM4 CDC42 UQCRH EIF4A2 CLIC6 SNRPF YWHAZ RPL34 NSF PRKCSH TSLIG3B PSMC4 ANXA4 HLA-A VIM TBCA COQ9 SARS1 VDAC1 DYNC1H1 ENO1 USO1 COL6A2 CCS CCAR2 COMP MYO1D S100A10 TGFBI PTMS SH3BGRL QDPR HDLBP PPL CBR1 KRT18 ITGB1 COL18A1 MYL12A NONO SURF4 RRBP1 SEC13 LSM5 PTRHD1 PML SKP1 AHCY MPRIP EZR ARHGDIB PSMD13 DCAF8 TMX3 TST MACF1 TLN2 HSP90AB1 ILF2 SNX6 UBA1 UBA2 HP YBX1 PSMB10 TAGLN NISCH PRDX2 SYNE2 H1-4 SF3B2 KIF21A PSMD3 CP SUN1 H2BC4 H2AX ENSA HSPG2 PKM GBE1 PDHB CAPZA1 SEPTIN11 DNM1L EPCAM HSPA8 MED29 FN1 SYNE3 PDCD6IP TPM1 HMGB2 SMC3 MYLK GDI2 YARS1 SBDS ALDH9A1 RPL31 PRDX3 AKR1A1 CD81 ASAH1 STAT1 PPIA HSPD1 POSTN ALDH2 SRRT CAVIN1 NAPRT HSPA6 RACK1 HYOU1 RPL10 HBA1 KPNB1 ALDH1A1 HMGN5 GPX3 HNRNPC PSMC5 DYNC1I2 YWHAG TMOD1 DIABLO GNAI2 ASPN SEPTIN9 NDUFB11 VARS1 PRDX6 ANXA5 SNRPA1 ADIRF COL6A1 ALDOA DCN COX4I1 GOT1 PRPF40A DES EEF2 EEF1A1 HNRNPL CAPZB GOLGB1 UBTF ATP5PO ESD PPP2R1A ANXA6 COL12A1 PSMF1 OTUB1 PDIA3 TFRC CAPN1 TF ATIC APOC1 TKT CORO1B SOD1 AK1 POR CSE1L ACO2 EIF2S3B CAPG PA2G4 HERC5 RPL11 IMMT CLU NID2 SHTN1 CD63 SERPINA3 CISD1 KCTD12 ANXA2 PLCB3 CHCHD3 SRSF3 EIF3C FLNA LGALS3BP AP1B1 RPL17 CTSD ASPH STIP1 ACTN2 CYB5R3 LAMTOR2 HSPA1B LDHA LDHB PTMA SNX5 GIT2 CA1 PGD DPYSL2 PRDX1 COPZ1 UBE3A ABAT TOMM22 MSN TPM4 BCAP31 SSRP1 NUMA1 GALM DNAJB11 HMGB1 HBD YWHAQ MARCKS SFPQ LMNB1 GSTK1 SEPTIN8 CTSB LRPPRC NDRG2 PLS3 TNC ANP32E SORD ST13 SNRPE CANX NPM1 PRPF8 EIF3I IQGAP1 EIF4G1 H4C1 HADHA VAT1 NASP RNF5 QSOX2 FBN1 ARL8B UBE2V2 PDIA6 HNRNPUL2 DSTN RAB7A PARP1 APOC3 EIF3H FAM114A1 HMGB3 GGA3 SFN OGFR LAMB2 CDH11 DDX39B LEMD3 GOLGA3 SELENBP1 EEA1 NHERF1 RCN1 PHB2 AK2 TPR MAML2 STXBP3 SEPTIN7 PLG RPN2 S100A11 HNRNPK HBG2 ANXA1 MYO1C MAPRE2 C3 LGALS3 SPTAN1 VCP MESD SPTBN1 FUBP1 GPI ACAT1 PGLS RPS9 TUBB4B SUCLG2 CCT2 RAD21 HP1BP3 MYH11 KIAA1217 PYGB FHL1 TMED9 LRRC47 PSMC2 RTCB OGN CAPN2 HNRNPA2B1 PPP1R12C HNRNPU MDH2 HSPA4 ATP5F1B PRKAR2A LAMB1 AIMP1 COL6A3 C1QBP RDX RPLP2 CLIC1 MXRA7 TPM3 CAP1 PPIB DMD CRKL CADM1 CPVL MGAT1 IARS2 GNB4 POLR1D SUPT6H MYL1 ACTN1 MYH7 HSPB1 PSMD6 BTF3L4 PSMA7 EP300 STAT3 DDX19A EEF1B2 CTNNB1 PSMD11 CCT6A PDHA1 NUCB1 RPS14 TXNL4A RUSF1 GMFB ACTR3 PSME1 STMN2 SCRN3 LCP1 PLEC UTRN VCL GON7 YWHAB CHD4 AHNAK ATP5F1A RTF1 ERP44 HNRNPM PGAM1 H1-0 UQCRFS1 APMAP CAT BCAM CALR AP2A1 PDIA4 ATP2A2 APEX1 LMAN1 MYH14 SACM1L EIF5A PSMA1 LONP1 SPTA1 NPEPPS OGDH PUF60 ACADVL P4HB RBBP7 CDH1 TG ANXA3 HDGF ADD1 ROCK2 LETM1 GANAB EIF2S1 NUP93 TUBA1B ATP1A1 SDF4 SEC24C SUB1 ACAD8 C1QB R3HDM2 CKB TMOD3 GSN ANP32A S100A13 ATP5F1C ZC3H18 UQCRB H2AZ2 AEBP1 SPTB HK1 CUL3 PGM1 FGA LMNA ACTG1 DPM3 DNAJC7 KHSRP PRKDC CAPNS1 AHSG KIF5B UPF1 MAPRE1 USP14 ACBD3 CALM3 ARPC2 PPP1R7 UQCRC1 CLTB ENDOD1 NDUFS3 PSMD5 NUDC APOA4 MYOF IDH2 SLC35F6 COL14A1 ATP6V1E1 ACO1 NRP1 TRAPPC3 APOL1 NOLC1 UBAP1 SSB RBBP4 MYO6 LAMA5 OPA1 TXNL1 DYSF ENO2 GPS1 NEDD8 ATP5PB PGK1 ACIN1 PSME2 TLN1 GLUD1 PCDH1 LAMC1 ILF3 JCHAIN SUPT16H ARF4 OPTC LUM FGG MDH1 NES MIF PPP2R2A TMSB10 CFL1 TATDN1 COPB2 CALD1 HSD17B4 MYH2 DDX42 SNX1 THRAP3 C4B A2M HDGFL2 APOB HSPA9 FLNC LTA4H PRDX5 SWAP70 KTN1 GATAD2A RPL7 CLTC PRELP UGDH PSPC1 YWHAH TALDO1 AKAP12 RAB6A RNH1 USP7 RPS18 COX5B LAP3 NSFL1C STMN1 SERPINC1 HLA-B DPP4 KARS1 DDX3X RPL3 TUFM F13A1 SNX3 HNRNPA1 ACTR2 ANXA11 BLVRB RPL14 MYH10 RANBP1 GDI1 PABPC1 LAMA4 UFL1 LRPAP1 PGM2 NUDCD1 STEAP4 RPS16 RPL13 APOA1 MTERF1 CRABP1 SQOR

Column: 41467_2024_47581_MOESM7_ESM.xlsx-Fig_S4a-Molecule
Genes (86): SNRNP40 COL23A1 SYK DEFB107A HLA-B PALM3 THBS4 SERPINC1 RANBP3 C12orf75 OPTC TUBB4B CLIC1 SBDS ATP6V1E1 TRABD2B PROSER2 CD207 PRDX2 TEX26 H2AX ACTN4 TERT YARS1 NDST3 ITSN2 NPEPPS RPN1 DDX17 RAB34 CREB1 PLS3 PDIA6 MXRA7 EPB41L1 KIAA1217 ZNF711 NCSTN WDFY4 RTCB ESD GOLGB1 LHFPL3 ARHGEF7 DNAJB11 GRAMD1C DDX50 SPTB PAIP1 UBE2N HBS1L EDF1 NECAP2 HSPA6 ASTN1 NAMPT DLX3 CST1 SET PTRHD1 EPYC ARHGEF1 TPD52L2 CCAR2 RBMS2 SUB1 TFF3 KERA LGALS3BP CACYBP WIPF2 PAPSS1 ASAH1 FAM114A1 EIF4G1 HSPD1 HNRNPL ACTC1 TPO FKBP15 APOB TCP1 FBXL16 AJUBA RAB5B SYNGR1

Column: 41467_2024_47581_MOESM7_ESM.xlsx-Fig_S5b-gene
Genes (23): AMPD1 TCAP MYBPH TBC1D3L CORO6 CST1 JSRP1 RPS4Y1 POLR1H IGFN1 PERM1 ROS1 ZFY SLITRK2 USP9Y MMP13 GSTT1 DDX3Y MLXIPL KDM5D COL11A1 IGLL5 TNNI2

Column: 41467_2024_47581_MOESM7_ESM.xlsx-Fig_S5c-name
Genes (25): NAGLU NUDCD1 GPNMB VWA1 ERAP2 SHMT2 HMOX1 ALDH1A1 ACADL LRP2 GCDH ELMO1 FDXR FHOD1 ABHD11 APOB NDUFB9 FN1 FABP5 PTPRG ENPP1 MUC16 FTH1 FTL ALOX5

Column: 41467_2024_47581_MOESM7_ESM.xlsx-Fig_S5d-name
Genes (20): HBB CLIC1 FN1 R3HDM2 RPL3 ALDH1A1 LAMC1 CRABP1 GON7 PA2G4 TNC CTSD POSTN LEMD3 AEBP1 CD63 EPCAM HBD EPPK1 C1QB

Column: 41467_2024_47581_MOESM7_ESM.xlsx-Fig_S6d-Gene
Genes (17): USP14 USP5 UCHL5 HUWE1 TRIM22 TRIM25 CDH1 CUL4A USP9X USP10 RDX TRIM2 CUL5 USP7 RNF40 CUL1 USP24

Column: 41467_2024_47581_MOESM7_ESM.xlsx-Fig_S9b-Heatmap
Genes (41): SLC2A5 CR1 GRIN2B GCK PLG NPR3 PRKCB CA12 AOX1 FN1 SLC34A2 CCR8 ALB CYP1B1 PTGFR SLC7A11 NPY5R SOCS3 BCHE ITGA2 GPA33 ADRA1A PASK APOA2 CHRNA10 PTPRZ1 EREG CAMK4 MGAM CD55 HSPA1A CA6 CARTPT PDE3B PRMT8 BIRC7 CNR2 QRFPR PAX5 CEACAM6 CTRC

Column: 41467_2024_47581_MOESM7_ESM.xlsx-FigS10h-Gene
Genes (50): MRPL58 PERM1 NDUFA7 CLINT1 EIF5A DHPS GDI2 USF2 COMTD1 MICOS13 POLR2J SPSB3 RNPEPL1 GPS1 MRPL22 MRPL27 MRPL24 USP8 ADNP2 WDR13 GART SAFB SEC24A KIF2A VPS4B ADRM1 VPS37C PGM2 PACSIN3 ZNF579 SLC35A3 SSNA1 TASP1 PTGES2 MUC3A ATRX VPS13B PELP1 ACAP2 MRPL12 RNF25 CD2AP ATP5MC2 ACADVL PRKRIP1 NDUFB8 RNF145 MKLN1 RAB28 CFAP97
